Gene lists read by software from the paper's tables and supplementary files (Rummagene). Names were converted to human gene symbols, whatever the organism studied; row order is not kept.

Genes (10): CD14 CD19 CD1C CD34 CD38 CD86 FUT4 IL3RA ITGAX MME
Column: fimmu-12-732612.nxml--Marker
Caption: for fluorescence staining were purchased from Biolegend (San Diego, CA) or Invitrogen (Carlsbad, CA) (**Table 2**)  AntibodiesHLA-DRCD3CD14CD15CD19CD20CD56(NCAM)CD86CD123CD1CCD11CCD115(CSF-1R)CD10CD38CD34CD45RA

Paper: PMC8458800
